Paper: PMC13589785
Gene lists read by software from the paper's tables and supplementary files (Rummagene). Names were converted to human gene symbols, whatever the organism studied; row order is not kept.

Column: v1.xml-Table_2-Gene
Genes (8): EPHA8, GZMM, HIC1, OR13G1, RBBP8NL, SLITRK3, TGFB2, UNC5A
